Gene lists read by software from the paper's tables and supplementary files (Rummagene). Names were converted to human gene symbols, whatever the organism studied; row order is not kept.

Genes (20): DYSF, NAV2, LRRC8A, ZFYVE26, TNS2, THBS1, THAP1, ADAMTS1, SLCO2A1, RANBP1, PCNA, TXNIP, CCN5, TRIB2, LOX, LRP4, MSX1, CORO2A, TNS3, MT1X
Column: fcell-09-689662.nxml--Unnamed_0
Caption: States. The cDNA was used for qRT-PCR to quantify the expression of 20 genes (**Table 3**)  Primers used in qPCRADAMTS1CORO2ADYSFLOXLRP4LRRC8AMSX1MT1XNAV2PCNARANBP1SLCO2A1THAP1THBS1TNS2TNS3TRIB2TXNIPWISP2ZFYVE2618S

Paper: PMC8371407
